Source: Rummagene, which extracts columns of genes from supplementary tables. Genes are given as human symbols even where the study used another organism, and not in the table's order.

Genes (264): ACP3, ACSF3, ADAMTSL4, ADM, ADORA1, ADORA2B, AGXT, AIM2, ALK, ANKRD22, APOBEC3B, APOE, AREG, ARL6IP4, BASP1, BATF, BATF2, BCL2A1, BIRC3, BST2, C1QA, C2CD4A, C2CD4B, CA2, CA4, CALHM6, CARD16, CCL18, CCL2, CCL20, CCL3, CCL3L1, CCL3L3, CCL4, CCL4L1, CCN4, CCNK, CCR1, CCR2, CD163, CD177, CD24, CD300C, CD38, CD40, CD44, CD59, CD70, CD72, CD86, CEACAM1, CEACAM5, CEACAM6, CEBPB, CHST2, CLEC4E, CLIC2, COL4A1, COX6B2, CPSF7, CSF3R, CST6, CST7, CTHRC1, CTSC, CXCL1, CXCL10, CXCL2, CXCL3, CXCL9, CYBB, CYP1B1, CYP7B1, CYRIA, DCN, DEFA5, DEFA6, DERL3, DHRS9, DIS3L, DMBT1, DRAM1, EBI3, ECE2, ECSIT, EFCAB5, EHD3, ELAPOR2, EPOP, EPSTI1, FAM43A, FASTKD4, FCER1G, FCGR1A, FCGR2B, FCGR2C, FFAR2, FGFBP1, FKBP11, FOXD2, FOXQ1, FPR1, G0S2, GAS1, GCA, GDF15, GM2A, GMPPB, GNA15, GPR37, GREM1, GRIN3A, GZMB, H3C10, H3C4, H4C11, H4C12, HAPLN3, HCAR2, HCAR3, HCK, HK2, HLA-A, HLA-DQA1, HLA-G, HOXB2, HSPA1A, HSPA1B, HSPA6, HSPH1, IDO1, IER3, IFITM3, IFNG, IGFBP5, IGFBP6, IGLL1, IGLL5, IGSF6, IL1B, IL23A, IL27, IL6, INSL3, ITGA5, ITGAM, KLC2, KLHDC7B, KRT7, KYNU, LCN2, LCP1, LEFTY1, LILRB1, LRG1, LST1, LTB4R2, LY96, LYZ, MIA, MMP12, MMP7, MMP9, MNDA, MS4A12, MS4A7, MUC1, MUC12, MYEOV, NAMPT, NDEL1, NEU4, NLRC4, NNMT, NPTX2, NUPR1, OAS2, OLFM4, OLIG1, OSCAR, P4HA1, PARP14, PCSK9, PF4, PI3, PILRA, PLA2G15, PLAUR, POLL, PPP1R12A, PRKD2, PRSS22, PSG8, PTGES, QKI, QPCT, RAI14, REG1A, RGS16, RIPK2, RNASE2, RND1, RNF183, RREB1, S100A12, S100A3, S100A8, S100P, SAMSN1, SELPLG, SERPING1, SGCA, SH3PXD2B, SIGLEC5, SLAMF7, SLAMF8, SLC10A3, SLC17A9, SLCO5A1, SLPI, SNAI1, SNX10, SOCS1, SOCS3, SOD2, SPAG4, SPMIP8, SPNS1, SRGN, ST3GAL4, STAT1, STEAP1, STX11, SUCNR1, TAGAP, TAP1, TCL1B, TDO2, TENT5C, TGM2, THBD, THEMIS2, TIMP1, TLR2, TMEM132A, TMEM158, TMEM202, TNF, TNFAIP6, TNFRSF4, TNFRSF8, TNFSF13B, TRIM22, TRIM40, TSPAN4, TXNDC5, TYROBP, UGP2, UGT2B15, UGT2B17, UTS2, VSIG2, WARS1, XIRP1
Column: 13059_2016_901_MOESM1_ESM.xlsx-Sheet1-Gene

Genes (63): ABCB1, ABCG2, ACY1, ADIRF, ALPI, AMN, ANPEP, AQP1, BTNL3, BTNL8, C11orf86, CES2, CHAD, CHP2, CHST13, CHST5, CLDN15, CLDN8, CRYBG2, CYP4F12, DHRS11, DIPK1B, EDN2, EDN3, ENPEP, FABP2, GBA3, GOLT1A, GSTA3, GUCA2A, GUCA2B, HLA-DRB1, HSD17B2, LMTK1, MATN2, MEP1A, MYO1A, NAALADL1, NPY, OTC, PARP16, PCK1, PDZK1, PERP, PLA2R1, PLLP, PRAP1, SLC23A1, SLC3A1, SLC51A, SMIM24, SOWAHA, SSTR1, TMIGD1, TPPP, TRIM36, UGT1A10, UGT1A8, UGT1A9, UGT2B11, UGT2B28, UGT2B7, XPNPEP2
Column: 13059_2016_901_MOESM2_ESM.xlsx-Sheet2-Gene

Paper: PMC4815271
